Paper: PMC10883688
Gene lists read by software from the paper's tables and supplementary files (Rummagene). Names were converted to human gene symbols, whatever the organism studied; row order is not kept.

Column: NIHMS1958308-supplement-Supplementary_Table_1.pdf-7-TYK2
Genes (7): PAK4 PSMC1 IL17RA PRKAB1 SOS2 PTK2 RPS6KA2
